Paper: PMC11124876
Gene lists read by software from the paper's tables and supplementary files (Rummagene). Names were converted to human gene symbols, whatever the organism studied; row order is not kept.

Column: pharmaceutics-16-00674.nxml-Table_2-Target
Genes (7): CD19, CD22, CD33, ERBB2, TACSTD2, TNFRSF17, TNFRSF8
